Paper: PMC12148599
Gene lists read by software from the paper's tables and supplementary files (Rummagene). Names were converted to human gene symbols, whatever the organism studied; row order is not kept.

Column: main.nxml-Table_2-Unnamed_0
Genes (12): PALB2, CHEK2, ATM, BRCA1, MSH2, BRCA2, TP53, PMS2, HOXB13, MSH6, EPCAM, MLH1
